Paper: PMC8552240
Source: Rummagene, which extracts columns of genes from supplementary tables. Genes are given as human symbols even where the study used another organism, and not in the table's order.

Column: ao1c02734.nxml--Unnamed_0; ao1c02734.nxml--samples
Caption: Correspondingly, the combustion kinetic parameters of each OS sample are calculated, as shown in **Table 5**  Combustion Kinetic Parameters of OS SamplesOS1OS2OS3OS4OS5
Genes (5): GDF5, CTDSP2, FRZB, ASPN, MATN3
